Paper: PMC11406421
Gene lists read by software from the paper's tables and supplementary files (Rummagene). Names were converted to human gene symbols, whatever the organism studied; row order is not kept.

Column: mmr-30-05-13322.nxml-Table_I-Gene
Genes (7): ARIH1, COMMD3, CUL3, DHX9, EGLN1, PSMD13, SNRPG

Column: Supplementary_Data4.xlsx-Fig5-Table_SIV_Raw_data_for_expression_of_Cul3-related_genes
Genes (7): ACTB, ARIH1, COMMD3, DHX9, EGLN1, PSMD13, SNRPG
